Gene lists read by software from the paper's tables and supplementary files (Rummagene). Names were converted to human gene symbols, whatever the organism studied; row order is not kept.

Genes (15): DLG1, DLG4, FYN, GRIA1, GRIA2, GRIN1, GRIN2A, GRIN2B, GRM5, HOMER1, NLGN3, PIK3R1, SHANK3, SYNGAP1, UBE3A
Column: 13229_2018_Article_229.nxml--Gene_name
Caption: QMI beads (Luminex) were prepared as previously described [3**2**]  QMI targets, autism linkage, and antibody informationGRM5GRIN1GRIN2AGRIN2BGRIA1GRIA2NLGN3HOMER1Homer1ADLG4DLG1SHANK3UBE3ASYNGAP1FYNPIK3R1

Paper: PMC6139139
